Paper: PMC12040734
Gene lists read by software from the paper's tables and supplementary files (Rummagene). Names were converted to human gene symbols, whatever the organism studied; row order is not kept.

Column: HSR2-8-e70796.nxml-Table_2-Unnamed_0
Genes (8): BRCA1, DNMT1, FOXP3, MPO, PCYT1A, PDCD1LG2, TP53, TP63
